Paper: PMC12335956 (part 1 of 2)
Gene lists read by software from the paper's tables and supplementary files (Rummagene). Names were converted to human gene symbols, whatever the organism studied; row order is not kept.

Column: BNEO_NEO-2024-000529-mmc1.xlsx-1_essentialgenehitfreq_DepMap-Unnamed_0
Genes (170): PSMG3, EZH2, IMPDH1, KRIT1, PIK3CG, ARMC10, AHR, COXFA4, VPS50, BRAT1, MUC17, NT5C3A, CHLSN, NFE2L3, SLC25A40, BUD31, PEX1, CPSF4, UBE2H, SEC61G, KBTBD2, DBF4, GTF2I, BPGM, CDK13, CDK6, TAF6, ATP6V1F, INTS1, DNAJB6, H2AZ2, CYP3A43, MRM2, NUDCD3, FIS1, GTPBP10, NDUFA5, PMS2, MBLAC1, RINT1, PTCD1, HIP1, PAXIP1, POM121C, PDE1C, ANLN, BET1, TRRAP, SRRT, ANKMY2, FASTKD4, UBE2D4, IKZF1, PNPLA8, HNRNPA2B1, GATAD1, DNAJC2, AKR1B15, LRRC72, JAZF1, TRIM24, GARS1, IFRD1, RFC2, GET4, NCF1, DNAAF5, SBDS, MRPL32, MKRN1, MAD1L1, RBM28, MLXIPL, ING3, CCT6A, RBM33, FKBP6, SPDYE1, MRPS17, NRF1, GNB2, LSM5, SRI, ASNS, MRPS24, HUS1, PDAP1, THAP5, HOXA13, LAMTOR4, ORC5, ACTB, ARHGEF5, RAC1, RPA3, MALSU1, CBLL1, RABGEF1, CHCHD2, PPP1R35, LUC7L2, SLC29A4, NOM1, TCAF1, TMEM184A, LRWD1, EXOC4, FAM133B, NUP42, MDH2, ATP5MF, PMPCB, DNAJB9, POLD2, CYCS, PUS7, POT1, FOXK1, EIF3B, ABCF2, COX19, BRAF, RBM48, NDUFB2, FAM185A, PSMA2, RHBDD2, HOXA11, DTX2, CNOT4, NAT16, HOXA10, RCC1L, BUD23, PON1, NCAPG2, EIF4H, CUL1, SSBP1, COPS6, LSM8, GJC3, NUP205, NAMPT, DDX56, SEM1, PRKRIP1, ABHD11, MRPS33, BAZ1B, PSMC2, RHEB, CCM2, MCM7, DLD, CYP3A5, POM121, CBX3, CRCP, TNPO3, POP7, MIOS, OGDH, CHCHD3, BRI3, DLX5, VPS41, TPK1, VOPP1, MEPCE

Column: BNEO_NEO-2024-000529-mmc1.xlsx-2_chr7essentialAML_DepMap-AML193
Genes (67): CYCS, RHEB, CPSF4, PMPCB, TRRAP, GTF2I, TNPO3, GARS1, FAM133B, NRF1, POM121C, RPA3, SPDYE1, AKR1B15, MCM7, NUDCD3, SEM1, IMPDH1, BUD23, TAF6, NUP205, CYP3A43, CRCP, BUD31, ANLN, RAC1, SLC29A4, INTS1, ATP5MF, NCAPG2, MEPCE, COXFA4, PSMC2, ATP6V1F, ASNS, RFC2, LSM5, CHCHD2, LSM8, OGDH, NAMPT, COPS6, PSMA2, POP7, ING3, CHLSN, RBM28, EIF3B, JAZF1, POLD2, RABGEF1, CDK6, PMS2, CUL1, FIS1, PDAP1, RINT1, NFE2L3, SEC61G, EIF4H, BET1, DDX56, SRRT, ORC5, DBF4, CCT6A, SBDS

Column: BNEO_NEO-2024-000529-mmc1.xlsx-2_chr7essentialAML_DepMap-CMK115
Genes (80): FAM133B, TAF6, DBF4, LUC7L2, POLD2, ACTB, CCT6A, AKR1B15, GARS1, TRRAP, LSM5, CDK13, BUD31, SBDS, PAXIP1, RINT1, JAZF1, MEPCE, NAT16, HUS1, RAC1, RCC1L, RBM48, BAZ1B, PDAP1, NOM1, NUP205, LAMTOR4, VPS41, ANLN, CDK6, NRF1, LRRC72, LSM8, BUD23, CYCS, POP7, HNRNPA2B1, PSMA2, DDX56, PSMC2, CUL1, BRI3, CHCHD3, INTS1, ATP5MF, NAMPT, TNPO3, SLC25A40, MRPS24, SEM1, MCM7, SEC61G, EIF3B, CHCHD2, RFC2, CPSF4, RHBDD2, RPA3, H2AZ2, ABHD11, PSMG3, CRCP, MKRN1, FOXK1, PMPCB, COPS6, GATAD1, POM121C, ING3, MRPL32, BRAT1, ATP6V1F, PRKRIP1, NCAPG2, RHEB, HOXA11, THAP5, FIS1, SRRT

Column: BNEO_NEO-2024-000529-mmc1.xlsx-2_chr7essentialAML_DepMap-HEL
Genes (71): PDAP1, CHCHD3, POP7, CYCS, NDUFA5, INTS1, BUD31, CRCP, RPA3, EXOC4, NRF1, HUS1, TAF6, VOPP1, TRRAP, SEM1, LSM8, PMPCB, CUL1, SEC61G, VPS41, LSM5, MRPL32, RBM48, NAMPT, COPS6, NFE2L3, ATP5MF, RINT1, EIF3B, PSMA2, ACTB, MEPCE, NUDCD3, MIOS, BET1, BUD23, FAM133B, LAMTOR4, RFC2, CPSF4, SRRT, DDX56, NOM1, PRKRIP1, DBF4, ATP6V1F, DLD, TNPO3, RBM28, MCM7, NCAPG2, JAZF1, CHCHD2, PEX1, POT1, CDK6, AKR1B15, NCF1, OGDH, PSMC2, GARS1, FIS1, POLD2, RBM33, CCT6A, BRI3, MKRN1, NUP205, PSMG3, SBDS

Column: BNEO_NEO-2024-000529-mmc1.xlsx-2_chr7essentialAML_DepMap-HEL9217
Genes (67): RBM28, GARS1, BUD31, PDAP1, AKR1B15, SEC61G, TRRAP, PSMC2, EXOC4, TNPO3, ABHD11, RINT1, FAM133B, PMPCB, SRRT, NFE2L3, NCAPG2, CCT6A, COPS6, RPA3, FIS1, ANLN, MCM7, DDX56, DLD, DBF4, ATP5MF, INTS1, POLD2, LSM8, PSMA2, CRCP, NUP205, BET1, MEPCE, NRF1, EIF4H, CDK6, HUS1, LSM5, JAZF1, LAMTOR4, CHCHD3, TAF6, GATAD1, NAMPT, MIOS, CHCHD2, SBDS, BUD23, CPSF4, RFC2, SEM1, CUL1, EIF3B, ACTB, POT1, NOM1, NUDCD3, RBM48, VOPP1, POP7, VPS41, OGDH, MRPS24, ATP6V1F, PSMG3

Column: BNEO_NEO-2024-000529-mmc1.xlsx-2_chr7essentialAML_DepMap-KASUMI1
Genes (76): POT1, AKR1B15, PSMG3, MKRN1, NRF1, GARS1, VPS41, LAMTOR4, LSM5, COPS6, INTS1, DBF4, BUD23, UBE2H, MCM7, LSM8, COXFA4, PSMA2, NOM1, PMPCB, ABHD11, RHEB, MRPL32, MEPCE, CCT6A, CYCS, ATP6V1F, RPA3, POP7, TRRAP, EXOC4, FAM133B, PMS2, RFC2, SEC61G, CPSF4, SPDYE1, ACTB, CRCP, NUP205, RAC1, PDAP1, CHCHD2, NAMPT, FAM185A, NCAPG2, ANLN, PDE1C, SRRT, RBM48, PSMC2, DDX56, MRPS24, POLD2, OGDH, NFE2L3, NUDCD3, SEM1, CUL1, CHCHD3, TNPO3, CHLSN, EIF3B, POM121C, SBDS, MIOS, CDK6, JAZF1, RINT1, TAF6, PRKRIP1, BUD31, ING3, RABGEF1, ATP5MF, DNAJB6

Column: BNEO_NEO-2024-000529-mmc1.xlsx-2_chr7essentialAML_DepMap-M07E
Genes (73): MCM7, TNPO3, TRRAP, ANLN, PMPCB, PSMC2, DNAJB6, RBM33, RBM48, BUD23, MRPS24, FIS1, RBM28, CUL1, NUP205, NUP42, RHEB, VPS41, MEPCE, FAM133B, EIF3B, DBF4, LAMTOR4, BET1, NFE2L3, POT1, CDK6, LSM5, SEC61G, PDAP1, POLD2, BUD31, CYCS, RINT1, PEX1, MKRN1, MIOS, COXFA4, ATP6V1F, INTS1, LSM8, EXOC4, CHCHD2, GARS1, RFC2, CPSF4, DDX56, AKR1B15, GET4, SEM1, HUS1, OGDH, RPA3, NUDCD3, NOM1, NRF1, POP7, MRPL32, NAMPT, JAZF1, SBDS, CCT6A, ATP5MF, SPDYE1, PRKRIP1, PSMG3, PSMA2, CRCP, TAF6, COPS6, THAP5, ING3, SRRT

Column: BNEO_NEO-2024-000529-mmc1.xlsx-2_chr7essentialAML_DepMap-MOLM13
Genes (96): PAXIP1, POT1, PMS2, TNPO3, NOM1, NCAPG2, POP7, SRRT, FIS1, MRPL32, GATAD1, NDUFB2, CYCS, VPS41, BUD31, CNOT4, DBF4, SSBP1, NFE2L3, OGDH, ABHD11, PSMA2, LSM5, ATP6V1F, DLD, HNRNPA2B1, RABGEF1, POM121C, PMPCB, POLD2, NUDCD3, CRCP, ARHGEF5, AKR1B15, MRPS24, PEX1, RHEB, PTCD1, POM121, ANLN, SBDS, CUL1, ORC5, GET4, CHCHD3, EXOC4, TAF6, LSM8, TRRAP, SEC61G, HUS1, COPS6, MEPCE, FKBP6, PSMG3, CBLL1, PDAP1, INTS1, FAM133B, BUD23, CDK13, COX19, JAZF1, MCM7, RPA3, DNAJB6, CHCHD2, RCC1L, NRF1, NUP205, PSMC2, RBM28, MRPS17, CPSF4, MDH2, DDX56, LAMTOR4, BAZ1B, MKRN1, CDK6, NAMPT, ACTB, NDUFA5, COXFA4, SEM1, SPDYE1, ATP5MF, GARS1, IKZF1, RBM48, EIF3B, RFC2, THAP5, RINT1, CCT6A, MIOS

Column: BNEO_NEO-2024-000529-mmc1.xlsx-2_chr7essentialAML_DepMap-MOLM14
Genes (96): SSBP1, LSM8, MIOS, SRRT, PRKRIP1, POM121C, RHEB, THAP5, JAZF1, DLD, PSMC2, PMS2, ARHGEF5, PMPCB, EIF4H, LAMTOR4, GARS1, CCT6A, DNAAF5, SEC61G, MCM7, POT1, MKRN1, EIF3B, SEM1, DBF4, BUD31, ATP5MF, GET4, SPDYE1, TRRAP, POM121, BET1, NCAPG2, ASNS, PSMG3, MRPS17, GTF2I, MRPS33, COXFA4, NUP205, ORC5, FAM133B, RCC1L, CRCP, MRM2, LSM5, COX19, EXOC4, TNPO3, RABGEF1, BUD23, CBX3, CPSF4, MRPS24, CYCS, PDAP1, OGDH, VPS41, POLD2, CDK13, MRPL32, TAF6, CNOT4, RFC2, AKR1B15, NAMPT, ABCF2, RINT1, RBM48, CHCHD3, DNAJB6, FASTKD4, DDX56, PTCD1, GTPBP10, NRF1, HNRNPA2B1, DNAJC2, ATP6V1F, HOXA10, RAC1, MEPCE, INTS1, IKZF1, CHCHD2, RPA3, NUDCD3, ACTB, BRI3, NDUFB2, MDH2, SBDS, NFE2L3, PSMA2, COPS6

Column: BNEO_NEO-2024-000529-mmc1.xlsx-2_chr7essentialAML_DepMap-MONOMAC1
Genes (68): CUL1, ATP6V1F, PSMA2, RFC2, ATP5MF, CHCHD2, AKR1B15, EIF3B, NUP205, SBDS, PSMG3, LSM8, NAMPT, CYCS, CPSF4, NUDCD3, POP7, LSM5, MRM2, ABHD11, RBM48, EXOC4, MRPS24, TAF6, HUS1, RPA3, TNPO3, MEPCE, SRRT, TRRAP, BUD23, OGDH, PMPCB, NT5C3A, COPS6, POM121C, SEM1, DDX56, MCM7, RCC1L, NRF1, NOM1, VPS41, MUC17, PSMC2, BUD31, RINT1, MIOS, CRCP, MKRN1, LRWD1, VOPP1, DBF4, ACTB, BRI3, POLD2, KBTBD2, RBM28, SEC61G, FAM133B, LAMTOR4, NCAPG2, GARS1, PDAP1, INTS1, RHEB, CCT6A, SSBP1

Column: BNEO_NEO-2024-000529-mmc1.xlsx-2_chr7essentialAML_DepMap-MUTZ8
Genes (74): LSM5, RBM28, SBDS, ING3, THAP5, CBLL1, CRCP, TRRAP, LSM8, BET1, LAMTOR4, CPSF4, GARS1, ASNS, JAZF1, DDX56, PSMG3, SEC61G, COPS6, AKR1B15, PSMA2, DNAJB6, DLD, NRF1, TAF6, NAMPT, EZH2, MLXIPL, RBM48, SRRT, RPA3, NCAPG2, MRPS17, GTF2I, BUD31, POP7, SEM1, EIF3B, ATP5MF, GATAD1, MEPCE, FAM133B, RHEB, PRKRIP1, CDK6, ANKMY2, CYCS, SPDYE1, SSBP1, CCT6A, TNPO3, ATP6V1F, PMPCB, BUD23, NUDCD3, MRPS24, MRPS33, MCM7, CHCHD2, MRM2, POLD2, OGDH, RINT1, ORC5, PSMC2, HNRNPA2B1, RFC2, INTS1, MIOS, CHCHD3, CUL1, CHLSN, ANLN, PDAP1

Column: BNEO_NEO-2024-000529-mmc1.xlsx-2_chr7essentialAML_DepMap-MV411
Genes (95): ORC5, CYCS, RBM48, SBDS, MRPL32, INTS1, MIOS, PMS2, PSMG3, THAP5, AKR1B15, POLD2, MRPS33, MRPS24, FKBP6, POT1, POP7, BET1, RCC1L, NUDCD3, COX19, NRF1, MDH2, COXFA4, BUD31, FASTKD4, CDK6, RFC2, CHCHD2, TRRAP, IKZF1, GARS1, ING3, NUP205, MCM7, LSM8, EIF3B, ATP5MF, DLD, SEM1, SSBP1, RBM28, SEC61G, TAF6, CRCP, JAZF1, MKRN1, NFE2L3, DBF4, TNPO3, NAMPT, LSM5, NDUFA5, CHCHD3, CUL1, IMPDH1, NOM1, NCAPG2, CPSF4, FIS1, RINT1, PMPCB, DNAJB6, PSMA2, PRKRIP1, DDX56, RABGEF1, OGDH, EIF4H, HUS1, FAM133B, HNRNPA2B1, ASNS, SPDYE1, ARHGEF5, CCT6A, ABHD11, EXOC4, PSMC2, VPS41, MRPS17, HOXA10, CDK13, GATAD1, PTCD1, SRRT, COPS6, RPA3, ATP6V1F, NDUFB2, RHEB, MRM2, MEPCE, PDAP1, BUD23

Column: BNEO_NEO-2024-000529-mmc1.xlsx-2_chr7essentialAML_DepMap-NB4
Genes (85): NUDCD3, MCM7, CDK13, CCM2, PMPCB, CUL1, HUS1, NAMPT, ATP6V1F, NRF1, POP7, PSMG3, CRCP, PSMA2, CHCHD2, CDK6, ANLN, ARHGEF5, TNPO3, MKRN1, RHEB, PMS2, VPS41, ABHD11, PSMC2, PEX1, DNAJB6, RPA3, MRPS17, EIF3B, SPDYE1, LSM5, OGDH, BRI3, LUC7L2, IKZF1, LSM8, NUP205, SEM1, VOPP1, PDAP1, RABGEF1, SBDS, TRRAP, GARS1, EXOC4, COPS6, RBM28, BUD31, CCT6A, SRRT, RINT1, RAC1, POT1, RBM48, ORC5, DBF4, BRAF, BUD23, BAZ1B, RFC2, PRKRIP1, POM121C, POLD2, FAM133B, TAF6, MRPS24, CPSF4, MEPCE, CYCS, ATP5MF, FKBP6, AKR1B15, TMEM184A, PAXIP1, INTS1, HOXA11, NFE2L3, DLD, JAZF1, ING3, DDX56, SEC61G, NOM1, FIS1

Column: BNEO_NEO-2024-000529-mmc1.xlsx-2_chr7essentialAML_DepMap-NOMO1
Genes (75): NUP205, SEM1, PMS2, NAMPT, ANLN, SPDYE1, CHLSN, NCAPG2, NRF1, RBM28, ATP6V1F, ATP5MF, LSM8, RBM48, EIF3B, POLD2, INTS1, ABHD11, POP7, CRCP, ACTB, AKR1B15, MCM7, DLX5, TNPO3, PMPCB, RCC1L, DBF4, DDX56, RPA3, CPSF4, CCT6A, IMPDH1, PEX1, RHEB, NUDCD3, RAC1, MKRN1, PAXIP1, NOM1, CHCHD2, MDH2, BRI3, LAMTOR4, CYP3A5, GARS1, JAZF1, PDAP1, SRRT, NFE2L3, OGDH, RFC2, MEPCE, RINT1, POT1, PSMG3, COPS6, VPS41, PON1, CUL1, SBDS, BUD31, LSM5, AHR, PSMC2, FIS1, FAM133B, TRRAP, FAM185A, SEC61G, CDK6, CYP3A43, TAF6, BUD23, PSMA2

Column: BNEO_NEO-2024-000529-mmc1.xlsx-2_chr7essentialAML_DepMap-OCIAML2
Genes (99): DDX56, POP7, PMS2, PSMC2, ATP5MF, THAP5, PSMG3, CRCP, SSBP1, MRPS24, RBM48, PTCD1, ORC5, MEPCE, FAM133B, POLD2, CDK13, DNAJB6, ING3, AKR1B15, SRRT, EZH2, RFC2, CHCHD2, RAC1, CYCS, INTS1, FIS1, EXOC4, RHEB, ACTB, TPK1, PMPCB, NDUFA5, BUD23, HNRNPA2B1, SEC61G, OGDH, LAMTOR4, LSM8, NRF1, MRPS33, CDK6, NUDCD3, ATP6V1F, NAMPT, NFE2L3, CBLL1, ANLN, SPDYE1, DBF4, HUS1, CCT6A, NCAPG2, COXFA4, MRPS17, TAF6, GTPBP10, MRM2, LSM5, RBM28, TNPO3, JAZF1, BAZ1B, AHR, NDUFB2, CPSF4, COX19, FOXK1, EIF3B, ABHD11, SEM1, BUD31, NOM1, RINT1, SBDS, CHCHD3, NUP205, MCM7, MRPL32, FASTKD4, RCC1L, MIOS, TRRAP, COPS6, GET4, VPS41, MDH2, PRKRIP1, PDAP1, PAXIP1, PSMA2, GARS1, POT1, DLD, RPA3, MALSU1, CUL1, POM121C

Column: BNEO_NEO-2024-000529-mmc1.xlsx-2_chr7essentialAML_DepMap-OCIAML3
Genes (93): GARS1, NRF1, TRRAP, EIF3B, BUD31, PNPLA8, HUS1, ATP6V1F, ORC5, MRPL32, DDX56, LSM5, HNRNPA2B1, NFE2L3, RINT1, NAMPT, JAZF1, HOXA10, FAM133B, SEM1, DBF4, GET4, MCM7, NCF1, MEPCE, CHCHD2, NCAPG2, POM121C, MRPS33, PMPCB, CDK6, CPSF4, HOXA11, RHEB, PSMG3, SBDS, MDH2, MRPS24, SRRT, PEX1, POP7, RBM28, CCT6A, COXFA4, CHCHD3, AKR1B15, CUL1, POT1, FOXK1, PRKRIP1, ABHD11, ANLN, POLD2, MIOS, TAF6, OGDH, TNPO3, NDUFB2, SEC61G, NOM1, COPS6, HOXA13, GNB2, PDAP1, RAC1, PSMA2, AHR, NUP205, LSM8, PSMC2, CYCS, ACTB, POM121, NDUFA5, RFC2, BAZ1B, EXOC4, RCC1L, MRM2, INTS1, ATP5MF, BUD23, SSBP1, CRCP, DNAJB6, RPA3, RBM48, PTCD1, ING3, MKRN1, VPS41, NUDCD3, SPDYE1

Column: BNEO_NEO-2024-000529-mmc1.xlsx-2_chr7essentialAML_DepMap-OCIM2
Genes (72): LSM5, POLD2, MCM7, NCF1, MRPS33, TCAF1, PSMC2, PMPCB, GARS1, TNPO3, BRAT1, LAMTOR4, PSMA2, RFC2, RINT1, CPSF4, SRRT, BUD23, NUDCD3, CUL1, CCT6A, SEM1, DNAJC2, NRF1, PRKRIP1, NAMPT, HUS1, FAM133B, LUC7L2, CRCP, PDAP1, ATP5MF, SBDS, RCC1L, MEPCE, TRRAP, NUP205, COX19, JAZF1, VPS41, MRPS17, CYCS, LSM8, THAP5, MRM2, DNAJB6, BUD31, HIP1, ING3, NOM1, MRPL32, MRPS24, CBX3, DTX2, SEC61G, PPP1R35, RBM28, RPA3, ATP6V1F, INTS1, DLD, CHCHD3, DDX56, RBM48, COPS6, BET1, BPGM, TAF6, EIF3B, PMS2, PSMG3, NCAPG2

Column: BNEO_NEO-2024-000529-mmc1.xlsx-2_chr7essentialAML_DepMap-P31FUJ
Genes (92): CUL1, POM121C, ATP6V1F, SRI, NUP205, RABGEF1, JAZF1, RHEB, ORC5, ATP5MF, CPSF4, MRPS33, NUDCD3, NFE2L3, MRPS24, LSM5, FAM185A, PDAP1, GNB2, PUS7, CCT6A, EIF4H, LUC7L2, TAF6, THAP5, MKRN1, GARS1, PSMG3, POP7, HUS1, FKBP6, SEC61G, BUD31, LSM8, TNPO3, FAM133B, SSBP1, OGDH, ARMC10, SBDS, SRRT, INTS1, MCM7, COPS6, MRPS17, POLD2, CDK6, GET4, CHCHD3, RBM28, DDX56, ACTB, NAMPT, NOM1, DBF4, GJC3, BUD23, PMPCB, MAD1L1, RPA3, CRCP, GTF2I, ARHGEF5, CHCHD2, CYCS, EIF3B, MRPL32, RINT1, POT1, RFC2, COXFA4, RBM48, ANLN, PSMA2, MIOS, IMPDH1, NCAPG2, PTCD1, FIS1, IFRD1, AKR1B15, TPK1, SPDYE1, PIK3CG, TRRAP, MEPCE, CYP3A43, PRKRIP1, PSMC2, PMS2, NRF1, SEM1

Column: BNEO_NEO-2024-000529-mmc1.xlsx-2_chr7essentialAML_DepMap-SET2
Genes (74): SRRT, CRCP, POLD2, MEPCE, PMS2, GARS1, NRF1, DBF4, SEM1, ING3, CYCS, NFE2L3, LSM5, COXFA4, PSMC2, CPSF4, TNPO3, RBM48, RBM28, SBDS, HUS1, COPS6, CDK6, RFC2, VPS50, ATP6V1F, POP7, RAC1, EXOC4, NOM1, EIF3B, FAM133B, VOPP1, SEC61G, SPDYE1, CCT6A, NDUFA5, BUD31, MIOS, PSMG3, MRPS24, VPS41, POM121, PSMA2, RPA3, RHEB, MKRN1, DDX56, GNB2, MDH2, RBM33, NAMPT, NUP205, MRPL32, MCM7, PDAP1, TAF6, DLD, ATP5MF, RINT1, PMPCB, CUL1, OGDH, ABHD11, JAZF1, TRRAP, CHCHD2, BUD23, INTS1, ANLN, POT1, LAMTOR4, NCAPG2, LSM8

Column: BNEO_NEO-2024-000529-mmc1.xlsx-2_chr7essentialAML_DepMap-SHI1
Genes (83): COXFA4, JAZF1, CDK6, HNRNPA2B1, CCT6A, ING3, EIF3B, PDAP1, CPSF4, ANLN, NOM1, FAM133B, AKR1B15, PMS2, PTCD1, RHEB, FKBP6, NCAPG2, NAMPT, PSMC2, SRRT, LSM5, CHCHD2, PAXIP1, HUS1, LSM8, CCM2, CUL1, TNPO3, MCM7, SBDS, TPK1, RINT1, NFE2L3, DLD, ATP5MF, CYCS, RFC2, NUDCD3, DNAJC2, SLC29A4, NRF1, SSBP1, SEC61G, MRPS33, CHCHD3, TRRAP, PSMG3, SEM1, CNOT4, MRPS24, CRCP, OGDH, GARS1, BUD31, POLD2, INTS1, FIS1, RBM28, PMPCB, ORC5, BUD23, DBF4, RBM48, POT1, TAF6, SPDYE1, KRIT1, DDX56, DNAAF5, MEPCE, ATP6V1F, COPS6, COX19, MIOS, POP7, PSMA2, MRPL32, NUP205, MRM2, RPA3, PRKRIP1, ACTB

Column: BNEO_NEO-2024-000529-mmc1.xlsx-2_chr7essentialAML_DepMap-SKNO1
Genes (85): BAZ1B, SPDYE1, ATP5MF, MIOS, COXFA4, OGDH, SEC61G, RFC2, RABGEF1, SRRT, RBM28, NDUFB2, CPSF4, NUDCD3, SEM1, PSMG3, TAF6, NFE2L3, RPA3, RBM48, JAZF1, NCAPG2, PSMA2, HNRNPA2B1, RBM33, RINT1, INTS1, LAMTOR4, NOM1, POP7, PRKRIP1, CHCHD2, VPS41, EIF3B, CCT6A, CUL1, NRF1, DLD, PMS2, COPS6, ATP6V1F, CYCS, BET1, MRPS33, AKR1B15, PAXIP1, POLD2, MEPCE, MRM2, LSM8, DNAJB6, EZH2, PMPCB, CDK6, MCM7, BUD23, GARS1, BUD31, SBDS, LSM5, DDX56, POM121C, MRPS24, PTCD1, DBF4, PSMC2, MRPL32, MRPS17, LUC7L2, NDUFA5, BRI3, PDAP1, NUP205, TNPO3, SSBP1, TRRAP, CRCP, ORC5, CDK13, RHEB, HUS1, FAM133B, EXOC4, PEX1, NAMPT

Column: BNEO_NEO-2024-000529-mmc1.xlsx-2_chr7essentialAML_DepMap-TF1
Genes (90): CUL1, SEM1, COX19, TAF6, NOM1, NUP205, RPA3, CHCHD2, RINT1, RBM33, PMPCB, CPSF4, PAXIP1, COPS6, CHCHD3, PRKRIP1, NDUFA5, INTS1, LSM5, PTCD1, TNPO3, GARS1, LSM8, NUP42, LAMTOR4, AKR1B15, ARHGEF5, POT1, BRAF, CCT6A, RBM28, RBM48, JAZF1, EXOC4, SEC61G, VPS41, LUC7L2, RHEB, MCM7, FIS1, PSMC2, DBF4, RFC2, BUD23, ABHD11, MRM2, BET1, DNAJB6, ING3, SBDS, SPDYE1, ASNS, TRRAP, PDAP1, PEX1, MRPL32, MEPCE, FOXK1, RCC1L, POP7, EIF3B, PSMG3, FAM133B, BUD31, SRRT, ATP5MF, CYCS, EIF4H, HUS1, ATP6V1F, PSMA2, DNAJB9, MIOS, MKRN1, NRF1, POLD2, OGDH, NAMPT, DDX56, CRCP, NCAPG2, NUDCD3, PMS2, POM121C, ANLN, ORC5, MRPS24, GATAD1, DLD, NFE2L3

Column: BNEO_NEO-2024-000529-mmc1.xlsx-2_chr7essentialAML_DepMap-THP1
Genes (86): MRPL32, GARS1, RFC2, POP7, TRRAP, PSMC2, PEX1, RINT1, BUD23, RBM33, POLD2, CYCS, ATP6V1F, NUDCD3, VPS41, POT1, TAF6, JAZF1, CDK6, PSMG3, RPA3, VOPP1, DBF4, UBE2H, PMPCB, LSM8, ATP5MF, BUD31, COX19, HNRNPA2B1, DDX56, PSMA2, DLD, CCT6A, CHCHD3, RHEB, ACTB, MCM7, NOM1, TRIM24, POM121, MIOS, NRF1, SBDS, RBM28, SEC61G, MEPCE, SEM1, TNPO3, OGDH, HUS1, NAMPT, POM121C, FOXK1, GET4, FIS1, INTS1, DNAJB6, SPDYE1, BET1, ANLN, RABGEF1, SRRT, NFE2L3, RBM48, PIK3CG, CPSF4, EXOC4, NUP205, COPS6, CUL1, MKRN1, PMS2, MRPS24, EIF3B, CRCP, CHLSN, AKR1B15, LSM5, NCAPG2, BRI3, ORC5, FAM133B, PTCD1, FKBP6, UBE2D4

Column: BNEO_NEO-2024-000529-mmc1.xlsx-2_chr7essentialAML_DepMap-U937
Genes (96): IKZF1, MBLAC1, ATP5MF, CRCP, POLD2, CHCHD2, NAMPT, PSMG3, NDUFA5, SEC61G, ATP6V1F, MRPS24, EXOC4, CHCHD3, MIOS, ANLN, MRM2, CPSF4, RCC1L, POT1, RFC2, VOPP1, PIK3CG, CNOT4, LSM5, MRPL32, NUDCD3, COXFA4, MALSU1, RBM48, PRKRIP1, NDUFB2, POM121, PTCD1, PSMA2, MRPS33, BUD23, CCT6A, NRF1, TRRAP, HOXA13, THAP5, RHEB, MCM7, CUL1, OGDH, TNPO3, RPA3, POP7, ING3, CDK13, RBM28, RINT1, HUS1, DDX56, NFE2L3, NUP205, DLD, SSBP1, GARS1, NOM1, PSMC2, PDAP1, SEM1, MRPS17, PMS2, RBM33, MEPCE, BUD31, FOXK1, CDK6, LUC7L2, ABHD11, AKR1B15, GET4, LSM8, BRI3, CYCS, SPDYE1, POM121C, MDH2, HNRNPA2B1, COPS6, VPS41, TAF6, DBF4, LAMTOR4, CBLL1, ACTB, SBDS, PMPCB, NCAPG2, INTS1, SRRT, ORC5, EIF3B

Column: BNEO_NEO-2024-000529-mmc1.xlsx-3_essential_publishedscreens-gene_name
Genes (264): SBDS, POLM, LRWD1, NAT16, HIPK2, NOM1, PVRIG, COL26A1, HOXA10, ADAM22, RINT1, CEP41, BUD23, MRM2, AHR, TRPV5, CCM2, PMPCB, LSM5, CLDN12, CHLSN, INTS1, GPC2, RABGEF1, SPDYE2, EEPD1, C7orf25, DLD, HIP1, PSMA2, SLC13A4, RADIL, POLD2, ZNF394, STRA8, AEBP1, UBE2H, ZNF735, COXFA4, CLDN15, ADAP1, CHCHD2, KPNA7, TECPR1, SEM1, DNAJB6, TMEM209, BRAF, ARL4A, ABCB1, ZC3HAV1, CUX1, DENND2A, NACAD, DGKI, SGCE, TRIM73, TRIM24, MRPL32, UNCX, TRRAP, WIPF3, TAF6, TMEM130, MRPS17, CTAGE15, MCM7, TFEC, CASTOR2, CCDC136, CHCHD3, USP42, BAZ1B, ING3, NFE2L3, GNB2, NCAPG2, PEX1, CBLL1, SPDYE2B, DPY19L1, CDK13, CUL1, RBM33, RBM48, LUC7L2, UBE3C, ZNHIT1, CTAGE8, FIS1, PPIA, NDUFA5, ANKIB1, CAV2, ZNF479, KLF14, COPS6, HUS1, LAMTOR4, GTF2IRD2B, DNAAF5, PCLO, GRID2IP, DBNL, POLR2J, EXOC4, MIOS, COG5, POU6F2, PTCD1, CNOT4, RHEB, SPDYE6, BRAT1, ANLN, HOXA7, PSMC2, CRCP, HOXA11, MALSU1, TSC22D4, FAM185A, ACTL6B, FLNC, PSMG3, IKZF1, SMURF1, RSBN1L, POM121C, RSPH10B2, ABCF2, NDUFB2, TFR2, DDX56, RCC1L, MRPS24, NCF1, TNRC18, KCP, YWHAG, CPSF4, TRIP6, COX19, RSPH10B, ACTR3C, DLX6, GATAD1, ZNF316, XRCC2, DNAJC2, ORC5, FAM133B, MNX1, RASA4B, MAD1L1, CRHR2, FASTKD4, HOXA9, SPDYE5, ATG9B, CCT6A, SP8, NAMPT, ERVW-1, MEPCE, POT1, HNRNPA2B1, TCAF1, RBM28, GTF2IRD2, GET4, PIK3CG, SRRT, INSIG1, FOXK1, TRIM74, FIGNL1, PAXIP1, MBLAC1, POLR2J3, EIF3B, VPS41, SMARCD3, ATP6V1F, POP7, ACTB, RAC1, ZYX, HOXA13, ATXN7L1, DPP6, PRKRIP1, SSC4D, SPDYE1, DBF4, NYAP1, CALD1, SSBP1, NRF1, PPP1R35, MDH2, MRPS33, ZKSCAN1, CDK6, EIF2AK1, GTPBP10, NT5C3A, MYO1G, PUS7, RFC2, YKT6, CCZ1, ABHD11, MICALL2, TNPO3, AKR1B1, ARHGEF5, IQCE, EZH2, ZC3HC1, AHCYL2, PILRB, INHBA, BUD31, CCDC71L, CDCA7L, KRABD3, CTAGE4, GPR146, CYCS, WIPI2, AOC1, THAP5, WASL, ZNF783, OGDH, LMOD2, GTF2IRD1, EPHB4, PILRA, KMT2C, TRIM4, FAM220A, PDAP1, CTAGE6, UPK3B, STAG3, ELMO1, POLR2J2, MKLN1, RASA4, GIGYF1, CCZ1B, AKR1B15, PRRT4, SEC61G, NUDCD3, CBX3, RPA3, UPK3BL1, CREB5, KCND2, NUP205, ARHGEF35
